Paper: PMC6640542
Source: Rummagene, which extracts columns of genes from supplementary tables. Genes are given as human symbols even where the study used another organism, and not in the table's order.

Column: fvets-06-00233.nxml--Gene_targeted
Caption: CA, USA. Reverse transcription reactions and qPCR assays (for gene targets and primers, see **Table 1**)  List of primers (reference genes are underlined)B2MCCL2CCL3CCL5IL6IL8IFNαIFNßRPL19SOCS1STAT6TNFα
Genes (9): B2M CCL2 CCL3 CCL5 CXCL8 IL6 RPL19 SOCS1 STAT6
